Paper: PMC9214048 (part 1 of 2)
Gene lists read by software from the paper's tables and supplementary files (Rummagene). Names were converted to human gene symbols, whatever the organism studied; row order is not kept.

Column: mmc3.csv--H9_d4_vs_d0_472
Caption: of step I, while 59% (492 genes) were upregulated in hPSC-derived TSCs (Figure S3A; **Data S2**)  Data S2. Differentially expressed gene lists from primed H9 cells during adaptation to hTSC media, related to Figure S3A and S3B
Genes (467): ABCG2, ACAT2, ACLY, ACOX1, ACTC1, ACTN1, ACTN4, ACTR3, ADAM9, ADAMTS1, ADGRG1, ADGRL3, AFAP1L2, AFF4, AHCYL1, AHNAK, AIF1L, ALAS1, AMOT, AMOTL2, ANKS1A, ANXA1, ANXA2, ANXA3, ANXA5, APLP2, ARCN1, ARF1, ARF6, ARHGAP18, ARHGAP21, ARHGAP28, ARHGAP29, ARID3A, ARPC2, ATG2B, ATP10D, ATP13A3, ATP1A1, ATP2B1, ATP2B4, ATP5F1B, ATP6V1A, ATP6V1E1, ATP7B, BASP1, BHLHE40, BZW2, C1orf115, C2orf72, CA12, CALD1, CALM1, CALR, CALU, CAMSAP2, CANX, CAP1, CAPN1, CAPN2, CAPN6, CAPNS1, CBLB, CCKBR, CCND3, CCNE1, CCR7, CD164, CD63, CDC42, CDC42EP1, CDC42SE1, CDC50A, CDH1, CDK2, CDK7, CDKN1C, CDV3, CEBPA, CEMIP2, CGA, CITED2, CLDN4, CLDN6, CLIC1, CLIP1, CLMP, CLTA, CLTC, COBLL1, COL1A2, COL3A1, COL5A1, COPA, COPB2, COPG1, CORO1C, CORO2A, CRIM1, CSRP1, CTNNB1, CTNND1, CTSB, CTSL, CTSV, CTTN, CYFIP1, CYP19A1, DAG1, DBI, DCAF6, DDB1, DDOST, DDX3X, DEPP1, DHCR7, DIP2B, DLG5, DNAJA1, DNAJC3, DNMT1, DOCK9, DOK4, DSC2, DSP, DSTN, DUSP5, EDNRB, EI24, EIF4G1, EIF4G2, ELOVL5, ENO1, ENPEP, EPAS1, EPB41L3, EPB41L4B, EPCAM, ERBB3, ERRFI1, ETF1, EZR, F11R, FADS2, FASN, FBLN1, FEZ1, FHDC1, FLNB, FN1, FOXO4, FREM2, FST, FSTL1, FTH1, FTL, FURIN, FUT8, GAB2, GABRP, GATA2, GATA3, GCM1, GDF15, GJA5, GLA, GLB1, GLDC, GM2A, GNA12, GNAS, GOLGA4, GOLGB1, GREB1L, GREM2, GRHL1, GSE1, H3-3B, HAND1, HAPLN1, HDLBP, HECTD1, HIC2, HMGCR, HMGCS1, HMOX1, HPGD, HSD3B1, HSP90B1, HSPA5, HSPB1, HSPB8, HSPG2, ID1, ID2, IFI6, IFRD1, IGFBP3, IGFBP5, IGSF3, INPPL1, INSIG1, IQGAP1, IRS1, ISYNA1, ITGB1, ITSN2, JUND, JUP, KANK4, KDM1A, KIAA1217, KRT16, KRT18, KRT19, KRT23, KRT7, KRT8, LAMA1, LAMB1, LAMC1, LAMP1, LAMP2, LCP1, LGR4, LIMA1, LIMK2, LIPG, LMNA, LRATD2, LRP2, LRPAP1, LRRC59, LSS, LUM, LY6E, LYN, MAGED1, MALT1, MAN1A2, MBNL2, MBNL3, MDFI, MDK, MDM2, MED12L, MED13, MEST, MGAT3, MICALL1, MLLT1, MMP14, MMP2, MORF4L2, MPP1, MPZL1, MRGPRX1, MSMO1, MSX2, MTA2, MUC15, MVD, MXD1, MYADM, MYH9, MYL12B, MYO1B, MYO9B, MYOF, NABP1, NACA, NCOA3, NCOA4, NECTIN3, NET1, NEU1, NIBAN2, NLRP2, NR6A1, NRIP1, NRP1, NUP50, OAT, ODC1, OSBPL9, OVOL1, P4HB, PABPC1, PALLD, PAPOLA, PAPPA2, PDIA3, PDIA6, PEG10, PERP, PFKL, PFKP, PGF, PICALM, PIEZO1, PIK3C2A, PKM, PKP2, PLD3, PLEKHA6, PLIN2, PLK2, PLPP3, PLS3, PLXNA2, PPFIA1, PPIB, PPM1B, PPP1CB, PRDX6, PRKCH, PRLR, PRR9, PRTG, PSAP, PTN, PTPRF, PTTG1IP, QPRT, RAB11A, RAB11FIP1, RAB11FIP4, RAB31, RACK1, RAD23B, RALBP1, RAPGEF1, RASA1, RASAL2, RBM3, RBM47, RCOR1, RDX, RGS16, RHOB, RHOBTB3, RHOU, RPN1, RPN2, RPS18, RPS2, RTN4, RXRA, S100A10, S100A11, SARS1, SC5D, SCD, SDC1, SDC4, SEC61A1, SELENOT, SEMA4C, SEMA6A, SEMA7A, SEPTIN11, SEPTIN8, SERPINB9, SERPINE1, SESN3, SGK1, SGPP1, SH2D4A, SH3BP5, SH3KBP1, SHISA5, SIN3B, SKP2, SLC12A2, SLC13A4, SLC25A3, SLC2A1, SLC2A3, SLC38A1, SLC39A8, SLC3A2, SLC40A1, SLC44A2, SLC4A2, SLC5A6, SLC7A2, SLC7A6, SLC7A8, SLC8A1, SMARCA2, SND1, SNX2, SNX5, SORT1, SP6, SPARC, SPARCL1, SPINT1, SPINT2, SPRING1, SQLE, SQSTM1, SRC, STARD10, STARD4, STOM, STS, STT3A, STT3B, SUCO, SURF4, TACC1, TANC2, TBC1D1, TBX3, TCEAL9, TEAD1, TEAD3, TENM3, TENT5A, TET2, TFAP2C, TFEB, TFRC, TIMP3, TINAGL1, TJP2, TLE3, TMBIM6, TMED2, TMEM97, TMSB10, TNFAIP3, TNFRSF1B, TNFRSF21, TNPO1, TNS3, TOR1AIP2, TPM1, TPM4, TPT1, TRIM33, TRIO, TRIP12, TRPM7, TUBA1C, TUBB4B, TYRO3, UBC, UBE2J1, VCP, VEGFA, VGLL1, VPS35, VTCN1, WDR1, WLS, WSB1, WWC3, XBP1, YAP1, YTHDF2, YWHAH, YWHAZ, ZBTB10, ZFP42, ZNF114

Column: mmc3.csv--H9-TSC_p2_vs_d0_496
Genes (490): AAK1, ACSL1, ACSL3, ACTC1, ACTG1, ADAM10, ADAM19, ADAM9, ADAMTS18, ADAMTS6, ADAMTS9, ADGRG6, ADGRL2, ADGRL3, AFAP1L2, AFF4, AHNAK, AKAP13, AKAP9, ALCAM, ALPK2, AMOT, AMOTL1, ANK3, ANKRD1, ANKRD50, ANKS1A, ANO6, ANXA1, ANXA2, APBB2, APLP2, ARHGAP28, ARHGAP29, ARHGAP5, ARHGDIB, ARHGEF12, ARID3A, ARPC2, ARRDC3, ATP1B1, ATP2B1, ATP2B4, ATXN1, BBX, BCAT1, BHLHE40, BIRC6, BLTP1, BMPR2, BTG1, CADM1, CALD1, CALM1, CALU, CAMK2D, CAPN1, CAPN2, CAPNS1, CAST, CCDC6, CCND2, CCNG2, CCSER2, CD164, CD46, CD59, CD63, CDC50A, CDH1, CDH11, CDH3, CDK6, CDKN1A, CDON, CDV3, CEMIP2, CERCAM, CGA, CGNL1, CHD9, CLCN5, CLDN4, CLIP1, CLMP, CLTC, CNN3, CNTNAP2, COBLL1, COL12A1, COL17A1, COL1A1, COL1A2, COL2A1, COL3A1, COL4A1, COL4A2, COL4A5, COL4A6, COL5A1, COL5A2, COL6A3, COL6A6, CORO1C, CPE, CRABP2, CRISPLD2, CST3, CTHRC1, CTNNB1, CTNND1, CTSB, CTSL, CTTN, CXCL12, CYP1B1, DCAF6, DICER1, DKK3, DMXL2, DOCK9, DOK4, DSC2, DSC3, DSG2, DSP, DST, DSTN, DUSP4, DYNC1H1, EDEM1, EDNRB, EFNB1, EFNB2, EGFR, EGLN1, ENC1, ENDOD1, ENPEP, ENTPD4, EPAS1, EPB41L3, ERBIN, EYA1, EZR, FAM107B, FAT2, FBLN1, FBN1, FBN2, FLNA, FLNB, FLNC, FLRT2, FN1, FNDC3A, FRAS1, FREM2, FRMD6, FSTL1, FUT8, FZD6, GABRP, GALNT1, GALNT10, GASK1B, GLB1, GM2A, GNA12, GNS, GOLGB1, GPC1, GPC3, GPR155, GSN, GUCY1A1, HAND1, HAPLN1, HDLBP, HELZ, HEPH, HERC1, HEY1, HIF1A, HIPK3, HMGA2, HMGCR, HPGD, HSP90B1, HSPA5, HSPG2, IGDCC3, IGF2, IGF2R, IGFBP2, IGFBP3, IGFBP5, IGFBP7, IGFBPL1, IGSF3, INPP5D, IQGAP1, IRF6, ITGA1, ITGA2, ITGA3, ITGA9, ITGAV, ITGB1, ITGB6, ITM2C, ITPR2, ITPRID2, JUN, JUP, KCNJ2, KCNMA1, KCTD12, KIAA1217, KIDINS220, KIF26B, KIF5B, KIFAP3, KLF6, KLHL4, KMT2C, KPNA1, KRT18, KRT19, KRT8, LAMA1, LAMA5, LAMB1, LAMB2, LAMB3, LAMC1, LAMC2, LAMP1, LAMP2, LBH, LCOR, LCP1, LDLR, LGALS1, LIFR, LIMA1, LIMK2, LMNA, LMO4, LNPEP, LPCAT2, LPP, LRATD2, LRP1, LRP1B, LRP2, LSS, LTBP1, LUM, LYPD6, LYPD6B, MACF1, MACIR, MAGED1, MAGED2, MAGI2, MAN1A2, MAN2A1, MANBA, MAP1B, MBNL3, MDK, MDM2, MED13, MED13L, MEIS1, MEIS2, MEST, MID1, MME, MMP14, MMP2, MPZL1, MTPN, MXRA5, MYH9, MYL6, MYLK, MYO1D, MYO5B, MYO6, MYOF, NAV2, NCOA4, NDNF, NDRG1, NDST1, NET1, NF1, NFAT5, NHSL2, NID2, NKTR, NNT, NOTCH2, NPC2, NPEPPS, NR2F2, NRIP1, NTRK2, OLFML3, OS9, OSBPL3, P4HB, PALLD, PAM, PAPPA, PAPPA2, PAQR8, PCDH7, PCDH9, PDE3A, PDE4D, PDIA4, PEG10, PERP, PFN2, PGAP1, PHLDA1, PHLDB2, PICALM, PIEZO2, PIK3R1, PJA2, PLD3, PLEC, PLK2, PLXDC2, PLXNB2, PMP22, PON2, PPFIBP1, PPP1CB, PRICKLE2, PRKAR1A, PRKCH, PRSS12, PRSS23, PRTG, PSAP, PTEN, PTGS2, PTN, PTPRF, PXDN, RAMP1, RELN, RHOBTB3, RHOC, RHOU, RIMS2, RNF152, RNF217, ROBO1, ROR1, RPS19, S100A10, S100A11, S100A16, S100A4, S100A6, SAT1, SCUBE3, SDC1, SDC3, SDC4, SDCBP, SEC31A, SEC61A1, SECISBP2L, SEL1L, SEMA3C, SEMA5A, SEPTIN11, SERINC1, SERINC5, SESN3, SFRP1, SFT2D2, SH3GLB2, SHISA2, SIPA1L2, SLC35F2, SLC38A1, SLC40A1, SLC44A2, SLC5A3, SLC7A2, SLIT3, SLK, SMAD2, SMG1, SNAI2, SON, SPARC, SPINT2, SPOPL, SPP1, SPTBN1, ST3GAL1, STARD4, STAT2, STMN2, STON2, STT3B, SUCO, SULF2, SVEP1, SVIL, SYNE1, SYNE2, TACC1, TAGLN, TANC1, TANC2, TEAD1, TENM3, TENM4, TENT5A, TEX2, TFPI, TGFBI, TGM2, THBS1, THRB, THSD4, TIMP3, TINAGL1, TJP2, TLE4, TLN1, TLN2, TM9SF3, TMBIM1, TMBIM6, TMED10, TMED3, TMEM123, TMEM154, TMEM97, TMSB10, TMSB4X, TMT1A, TMTC2, TNC, TNFAIP3, TNFRSF10B, TNFRSF21, TNPO1, TP53INP1, TPM1, TPT1, TRIM55, TRIO, TRIP12, TTC3, TUBB6, TUSC3, TXNIP, UBASH3B, UBL3, UFM1, UNC5C, USP34, USP47, UTRN, VIM, VLDLR, VPS13B, VPS13C, VTCN1, WDFY3, WNT5A, WSB1, YAP1, YWHAZ, ZC3H12C, ZFYVE16, ZMAT3, ZNF521

Column: mmc3.csv--PSC-TSC_vs_hPSC_558
Genes (553): ABCA1, ABCG1, ABCG2, ACOX1, ACSL3, ACSS2, ACTN1, ACTN4, ACTR3, ADAM10, ADAM15, ADAM19, ADAM8, ADAM9, ADAMTS1, ADAMTSL4, ADGRL3, AGL, AGRN, AHNAK, AKR1B1, ALAS1, AMOT, AMOTL1, ANO6, ANXA1, ANXA11, ANXA2, ANXA3, ANXA5, ANXA6, AP2M1, APLP2, APMAP, ARFGEF2, ARHGAP18, ARHGAP21, ARHGDIB, ARHGEF12, ARID3A, ARL6IP1, ARL6IP5, ARL8B, ARPC2, ARRB1, ASAH1, ATMIN, ATP13A3, ATP2B4, ATP6AP1, ATP6V0D1, ATP6V0E1, ATP6V1A, ATP6V1E1, B2M, BASP1, BCAT1, BHLHE40, BTG1, BZW2, C12orf75, C1orf115, C2orf72, CA12, CALM1, CALM3, CALR, CALU, CANX, CAP1, CAPN1, CAPN2, CAPN6, CAPNS1, CAST, CAVIN1, CCSER2, CD164, CD47, CD55, CD59, CD63, CD9, CDC37, CDC42, CDC50A, CDH1, CDH5, CDK2, CDK6, CDKN1A, CDKN1C, CEBPA, CEMIP2, CERCAM, CHMP1A, CHP1, CHPF, CLDN4, CLDN7, CLIC1, CLIC4, CLIP1, CLMP, CLTA, CLTC, CLU, CMTM6, COBLL1, COL12A1, COL1A2, COL4A1, COL4A2, COL4A5, COLEC12, CORO1B, COTL1, CPD, CPEB4, CPVL, CRIM1, CRYBG1, CRYBG2, CSRP1, CTDSPL, CTNNA1, CTNNB1, CTNND1, CTSB, CTSH, CTSL, CTTN, CYB5B, CYB5R1, CYP19A1, CYP1A1, DAB2, DAG1, DDB1, DDOST, DEPP1, DGKD, DHCR7, DKK3, DLG5, DMXL2, DNAJC3, DNAJC5, DNMT1, DOCK9, DPP4, DSC2, DSC3, DSG3, DSP, DUSP5, DVL3, DYSF, ECM1, EDEM1, EGFR, EGLN3, EIF4G1, ELOVL5, ENDOD1, ENPEP, EPAS1, EPHB4, EPS8L2, ERGIC3, ERVFRD-1, ERVH48-1, ESRRG, ESYT2, EVI5, EXOC7, EZR, F2RL1, FADS1, FADS2, FAM107B, FAM13A, FAR2, FASN, FBN2, FDPS, FHDC1, FILIP1L, FLNB, FLNC, FN1, FNDC3B, FOLR1, FOXO4, FRMD6, FSTL1, FTH1, FTL, FURIN, FUT8, GAB1, GAB2, GABARAPL1, GATA2, GATA3, GDE1, GIPC1, GJA5, GM2A, GNA12, GNAS, GNS, GOLGB1, GPC1, GRAMD2A, GREB1L, GRHL1, GRN, GSN, HAPLN1, HDLBP, HES2, HEXB, HIC2, HMG20B, HMGCS1, HMOX1, HSD17B1, HSD3B1, HSPA5, HSPB1, HSPB8, HSPG2, IDI1, IFI6, IGF2, IGF2R, IGSF3, IL6ST, INPPL1, INSIG1, INSR, IQGAP1, ITCH, ITGA2, ITGA3, ITGA5, ITGA6, ITGAV, ITGB1, ITGB4, ITIH5, ITPRID2, ITPRIPL2, JCAD, JPT2, JUND, JUP, KIAA0040, KRT18, KRT19, KRT23, KRT7, KRT8, LAMA1, LAMA5, LAMB1, LAMB2, LAMB3, LAMC1, LAMC2, LAMP1, LAMP2, LCP1, LDLR, LEPROT, LGALS1, LGALS8, LGR4, LIMA1, LIMK2, LIPG, LMNA, LMO4, LRP10, LRP2, LRPAP1, LSS, LY6E, MACF1, MAGED1, MAN1A2, MAN2A1, MAOA, MAP4K4, MBNL2, MBNL3, MCFD2, MDM2, MED13, MESD, MFAP5, MFSD12, MGAT1, MGAT4A, MGLL, MGST3, MICAL2, MICALL1, MME, MMP14, MORC4, MPRIP, MPZL1, MSMO1, MSX2, MTUS1, MUC15, MVP, MXRA8, MYH14, MYH9, MYL12B, MYL6, MYLIP, MYO1B, MYO1C, MYO1D, MYO5B, MYO7A, MYOF, NABP1, NCOA3, NCOA4, NEDD9, NEU1, NEURL1, NIBAN2, NLRP7, NPEPPS, NQO1, NRIP1, NUCB2, OGDH, OLR1, OS9, P4HB, PAM, PAPOLA, PDE4D, PDIA6, PDLIM5, PEA15, PEG10, PERP, PFKP, PGF, PHLDB2, PINK1, PIP4K2A, PKP2, PKP3, PLD3, PLEC, PLEKHA6, PLK2, PLXNB1, PLXND1, PPARG, PPIB, PPP1CB, PPP4R1, PRDX4, PRDX5, PRKCH, PRKCZ, PRSS12, PRTG, PSAP, PSG2, PSG4, PSG5, PTGES, PTPN1, PTPRF, PTPRM, PTTG1IP, PYGL, QSOX1, RAB11FIP1, RAB11FIP4, RAB31, RAD23B, RALBP1, RASA1, RASAL2, RBM3, RBM47, RCN1, RCOR1, RDX, RFK, RHOC, RHOU, RP2, RPN1, RPN2, RPS6KA3, RPS6KA4, RTN4, S100A10, S100A11, S100A16, S100A6, SARS1, SAT1, SCARA3, SCD, SDC4, SDCBP, SEC61A1, SECISBP2L, SELENOT, SEMA7A, SEPTIN11, SERINC1, SERINC3, SERPINE1, SETD7, SFN, SGK1, SGPP1, SH3BGRL2, SH3GLB2, SH3TC1, SHISA5, SHTN1, SKP2, SLC12A4, SLC12A9, SLC16A3, SLC17A5, SLC1A3, SLC20A2, SLC27A6, SLC2A1, SLC35B4, SLC35F6, SLC38A1, SLC39A8, SLC3A2, SLC40A1, SLC43A2, SLC44A2, SLC46A1, SLC4A2, SLC5A6, SLC7A2, SLC7A5, SLC7A7, SLC7A8, SLC9A7, SLK, SMARCA2, SMG5, SND1, SNX2, SNX6, SOAT1, SORT1, SP6, SPAG9, SPINT1, SPINT2, SPTAN1, SPTBN1, SQLE, SQSTM1, SREBF1, ST14, STARD10, STARD4, STK24, STS, STT3A, STT3B, SULF2, SUN2, SYNE2, TACC1, TACC2, TACSTD2, TAGLN2, TBL1X, TBX3, TCEAL9, TEAD1, TENM3, TENT5A, TET2, TFAP2C, TFCP2L1, TFPI, TGFBR3, TGM2, THSD7A, TIMP3, TINAGL1, TJP2, TJP3, TM7SF3, TMBIM1, TMBIM6, TMED10, TMED5, TMEM245, TMOD3, TMSB10, TMT1A, TNFRSF21, TNS3, TOR1AIP2, TP53BP2, TPD52L2, TPM1, TPM4, TPT1, TRAM1, TRIM29, TRIO, TRPV2, TSC22D1, TUBB6, TUSC3, TXNRD1, UBC, UNC13D, UPP1, USP47, VAT1, VAV3, VGLL1, VSIR, VWA1, WBP1L, WDR1, WLS, WSB1, XAGE2, XBP1, YAP1, ZNF114, ZNF292

Column: mmc3.csv--DOWN_H9-TSC_p0_vs_d4_AND_TSC_98
Genes (95): ABCG2, ACOX1, ACTN1, ACTN4, ALDOA, AMD1, ANXA2, ATP13A3, ATP2B4, ATP7B, CA12, CALR, CCNE1, CCT3, CCT5, CCT7, CLDN4, CSE1L, CSRP1, CTNND1, DAG1, DDB1, DDX21, DDX3X, DNMT3B, ENO1, EZR, FKBP4, FOXO4, FTL, FURIN, FZD5, GATA2, GJA5, GLDC, GOLGA4, H1-5, HSD3B1, HSP90AA1, HSPA4, HSPA8, HSPA9, HSPB1, IQGAP1, KRT18, KRT8, LARS1, LDHA, LDHB, LRPAP1, MBNL3, MYOF, NABP1, NCOA3, NCOA4, NUCLEOLIN, PEBP1, PGK1, PKM, PLEKHA6, PRDX1, PSMD2, PTMA, RAB11FIP1, RAB11FIP4, RAB31, RAD23B, RALBP1, RPL24, RPS24, RPS4X, RPS8, SCD, SDC4, SEMA7A, SERPINE1, SKP2, SLC16A1, SLC3A2, SLC5A6, SLC6A6, SLC7A8, SQSTM1, STIP1, STS, TACC1, TCP1, TIMP3, TPM4, TUBB4B, UBB, UGP2, VDAC1, XRCC6, YWHAH

Column: mmc6.csv--Unnamed_1
Caption: TE gene signatures obtained from day 6–10 extended-culture human embryos (Zhou et al., 2019) (**Data S5**)  Data S5. TE- and EPI-specific gene signature from Zhou et al.’s scRNA-seq of extended culture human embryo (days 6, 8, and 10), related to Figure 5D Zhou et al., 2019
Genes (386): ABCG2, ABHD11, ABHD12B, ABRACL, ACTN1, ADI1, ADK, AGL, AIF1L, AK4, AKAP12, ALDH2, ALDH3A2, ALKBH7, ALPG, ALPP, APOBEC3C, APOC1, APOE, ARFGEF1, ARGFX, ARHGAP18, ARID3A, ARPC5, ASAH1, ASH2L, ASRGL1, ATG3, ATP1B3, ATP6V0A4, ATP6V1B1, ATP6V1C2, B3GNT2, B3GNT7, BAIAP2L1, BAMBI, BASP1, BRDT, BRWD3, BTG1, BZW2, CA12, CAAP1, CALB1, CAPG, CASP8, CAST, CBFA2T2, CBLB, CBR1, CCKBR, CCND3, CD24, CD320, CD47, CD53, CD55, CD9, CDA, CDH1, CDK7, CDX1, CENPA, CERS5, CFAP251, CFLAR, CGNL1, CHST12, CHST2, CITED4, CLDN10, CLDN3, CLDN4, CNIH4, COTL1, CRIPTO, CTSL, CXADR, CYP11A1, DAB2, DLX3, DLX5, DNAJC1, DPPA2, DPPA4, DPPA5, DSC2, DSG2, DST, EFNA1, EGLN3, EHD4, EMP2, ENPEP, EPB41L2, ERRFI1, ETV4, FABP3, FAM110A, FBP1, FGF4, FGFR1, FHL2, FILIP1, FOLR1, FRAT2, FXYD4, FXYD5, FYB1, FZD5, G3BP2, GAB2, GABARAPL1, GAL, GATA2, GATA3, GCM1, GDF3, GLIPR2, GLUD1, GM2A, GPR160, GPRC5A, GPRC5B, GPX2, GRAMD1A, GREB1L, GREM2, GRHL1, GRHPR, GSTO1, GTSF1, GUK1, HAND1, HAPLN1, HEBP2, HERC5, HERPUD1, HIC2, HINT1, HIP1, HLA-F, HMGB3, HMGN3, HMOX1, HNF1B, HS6ST1, HSD17B1, HSP90B1, HSPB1, HTATIP2, HUS1, ID1, ID2, IDH1, IFI16, IFITM1, IFITM3, IFT25, IL6R, IMPA2, INA, IQGAP2, ITM2C, JADE2, JUN, JUP, KHDC1L, KHDC3L, KHDRBS3, KLF17, KLF4, KRT18, KRT19, KRT7, KRT8, L1TD1, LAD1, LAPTM4B, LARGE2, LEFTY1, LEFTY2, LGALS1, LGALS3, LIMA1, LMNA, LRP2, LRRFIP1, LSM8, LY6E, LYN, MAD2L2, MAN1C1, MAP1B, MCL1, MDK, MGST3, MKRN1, MPP1, MPZL1, MRPL18, MRPL52, MRPS23, MRS2, MSH6, MSX2, MT1E, MT1F, MT1G, MT1H, MT1X, MT2A, MUC15, MX1, MYC, NABP1, NANOG, NBAS, NCOA1, NENF, NF2, NFE2L3, NFKBIA, NODAL, NR2F2, NR6A1, NUAK2, NUDT15, OAZ2, ODAM, ODC1, OXT, PALLD, PAPOLA, PARP1, PAXX, PCLAF, PDGFA, PDHB, PDLIM1, PDPN, PERP, PGF, PGM2L1, PHLDA1, PIM2, PKIB, PLAC8, PLBD1, PLIN2, PLSCR1, PMAIP1, PODXL, POU5F1, PPARG, PPME1, PPT1, PRDM14, PROCR, PRR13, PRR5, PSMC2, PSRC1, PTGES, PTN, PTS, PWWP2B, PYGB, PYGL, RAB11FIP1, RAB11FIP4, RAB15, RAB25, RAB31, RABAC1, RAD51, RAD51C, RALBP1, REEP1, REST, RGCC, RGS10, RHOBTB1, RHOU, RNF125, RRAD, RRM2, S100A16, S100A6, SAMHD1, SAT1, SCGB3A2, SDCBP, SEPHS2, SERINC5, SERPINB6, SFXN4, SH2D4A, SH3KBP1, SHTN1, SKIL, SLC12A3, SLC16A1, SLC38A1, SLC39A10, SLC5A6, SLC66A3, SLC6A6, SLC6A8, SLC7A2, SLC7A8, SMAGP, SMPDL3A, SNX2, SOAT1, SOD1, SOX2, SP6, SPARC, SPCS3, SPP1, SPPL2A, SRM, STARD10, STMN1, STOM, STS, SUCLA2, SUN3, SUSD2, SYNE2, TACC1, TACSTD2, TAGLN2, TBC1D23, TCEA1, TEAD1, TEAD3, TENM3, TENT5B, TET1, TET2, TFAP2C, TGS1, TIGAR, TINAGL1, TINCR, TIPIN, TMEM106C, TMEM54, TMSB4X, TMTC3, TPD52L1, TPM4, TPST2, TRIM71, TRIML2, TSPAN13, TUBB2A, TUBB2B, UACA, UBASH3B, UBE2E3, UBE2J1, UFC1, UGP2, UNC5B, UPP1, USP28, UTF1, VAMP8, VASH2, VGLL1, VSNL1, WARS1, WLS, XAGE2, YBX3, YIPF4, YPEL2, ZC3HAV1, ZFHX3, ZMYND8, ZNF296, ZNF703, ZSCAN10

Column: mmc6.csv--Unnamed_4
Genes (375): AAK1, ABCG2, ABHD11, ABHD12B, ACSL3, ACTC1, ADAMTS1, AGL, AGPAT2, AIF1L, AK4, AKAP12, AKIRIN1, ALAS1, ALPG, ALPL, ANXA1, APOE, ARFGEF1, ARID3A, ARL5A, ASRGL1, ASS1, ATG3, AVPI1, B3GNT7, BAIAP2, BHLHE40, BOD1L1, BTG1, BTG3, BZW2, CALB1, CAPG, CAV1, CBFA2T2, CBLB, CCKBR, CCNA1, CCND3, CCNE1, CCPG1, CCR7, CD55, CD81, CD9, CDA, CDC42EP1, CDK7, CDKN1C, CEBPB, CEBPD, CECR2, CEP85, CERS4, CFAP251, CFLAR, CGA, CHST2, CLDN3, CLDN4, CLIC3, CLIC4, CLMP, COBLL1, COTL1, CREM, CRIPTO, CRTAP, CSF2RA, CTNNB1, CTSL, CXADR, CYP11A1, CYP19A1, CYP2S1, CYRIA, DCPH1, DENR, DIAPH2, DLG5, DLX3, DLX5, DNMT1, DNMT3A, DPPA2, DPPA4, DPPA5, DPYSL2, DSC2, E2F8, EIF2B2, EPB41L2, ERRFI1, ETV4, F2RL1, FABP5, FAM110A, FBP1, FGF2, FGF4, FGFR3, FHDC1, FHL2, FOXD3, FOXN3, FRAT2, FXR1, FXYD5, FYB1, FZD5, G3BP2, GAB2, GADD45G, GAL, GATA2, GCM1, GDF3, GJA5, GLUD1, GNA12, GNG12, GOLGA7, GPRC5B, GPX2, GRAMD2A, GRAMD2B, GRB7, GREB1L, GREM2, GRHL1, GSE1, GSK3B, GSTO1, HELLS, HERC5, HERPUD1, HMGB3, HMOX1, HOPX, HSD17B1, HSD3B1, HSPA2, HUS1, ID1, IDH1, IFI16, IFITM1, IFITM3, IFRD1, ILRUN, IMPA2, IRX4, ITM2C, JADE2, JARID2, JUP, KATNBL1, KHDC1L, KHDC3L, KIF21A, KRT23, KRT7, L1TD1, LAP3, LAPTM4B, LGALS16, LGALS3, LIMA1, LRATD2, LYN, MACIR, MAD2L2, MAN1A2, MAN1C1, MAP1B, MAP3K8, MBNL2, MBNL3, MCL1, MDK, MGST3, MKRN1, MLLT1, MPP1, MPZL1, MRGPRX1, MRS2, MSH2, MSH6, MSX2, MT1E, MT1F, MT1G, MT1H, MT1X, MT2A, MUC15, MX1, MXD1, MYBL2, NABP1, NANOG, NBAS, NDFIP2, NEFH, NET1, NETO2, NF2, NFE2L3, NFKB2, NLRP7, NODAL, NRP1, NUCB2, NUCKS1, NUDT15, OAT, ODC1, OIP5, OVOL1, OXT, PAPOLA, PARP1, PAXX, PCLAF, PDLIM1, PDLIM2, PDPN, PERP, PGF, PHKG2, PHLDA1, PHLDA2, PHLDB3, PID1, PIM2, PKIB, PLEKHF1, PLIN2, PLK2, PMAIP1, PODXL, POU5F1, PPARG, PPM1B, PPM1N, PPME1, PPP1CB, PPT1, PRAP1, PRDM14, PRKCH, PRR5, PSMD14, PSRC1, PTN, PTPRE, PWWP2B, PYGB, RAB11FIP4, RAB15, RAB31, RABAC1, RALBP1, RBBP7, RBPMS2, REEP1, RESF1, REST, RGCC, RGS16, RHOBTB1, RHOU, RIF1, RNF125, RP2, RRAD, RRM2, RTP3, S100P, SAMHD1, SCGB3A2, SDC1, SEC63, SEPHS1, SERINC5, SERPINB9, SERPINH1, SH2D4A, SH3KBP1, SIN3B, SKA3, SKIL, SKP2, SLC29A1, SLC38A1, SLC39A10, SLC40A1, SLC66A3, SLC6A8, SLC7A2, SLC7A8, SLCO4A1, SMAGP, SOX2, SP6, SPARC, SPCS3, SPP1, SPRY2, SPTBN1, STARD10, STMN1, STOM, STS, SUCLA2, SUSD2, SYNE2, TACC1, TBC1D23, TCEA1, TCF7L2, TDRP, TEAD1, TEAD3, TENM3, TENT5B, TERF1, TET1, TET2, TFAP2A, TFAP2C, TFEB, TINAGL1, TIPIN, TMEM160, TMPO, TMSB4X, TNFAIP3, TOP1, TPD52L1, TRIM28, TRIML2, TUBA1A, TUBB2A, TUBB2B, UACA, UBE2J1, UCHL1, UFC1, UGCG, UGP2, UNC5B, UPP1, USP28, UTF1, VASH2, VENTX, VGLL1, VSIG10, VSNL1, WARS1, WLS, XAGE2, YBX3, YWHAZ, ZFHX3, ZFP57, ZNF292, ZNF296, ZNF486, ZNF750, ZNF90, ZSCAN10

Column: mmc6.csv--Unnamed_7
Genes (378): AAK1, ABHD12B, ACTA1, ADAMTS1, ADAMTS20, AGL, AGPAT2, AIF1L, AK4, AKAP12, AKIRIN1, AKR1B1, ALAS1, ALPG, ALPL, ANGPT4, ANXA1, ARHGAP18, ARID3A, ARID5B, ARL4C, ARL6IP5, ARSL, ASH2L, ASRGL1, ASS1, ATF3, ATG3, ATP2B4, ATP6V1G1, ATRX, BAIAP2, BEX3, BHLHE40, BRWD3, BTG1, BZW2, C1orf21, CALCB, CAMSAP2, CAPG, CAPN6, CAVIN1, CBFA2T2, CBLB, CCND2, CCNE1, CCR7, CD24, CD274, CD55, CD81, CD9, CDH5, CDKN1C, CDYL, CEBPB, CENPF, CEP85, CERS4, CGA, CGB2, CGB3, CGB5, CGB7, CGB8, CHST2, CLIC3, CNIH4, COBLL1, COL21A1, CPEB4, CPM, CRIP2, CRIPTO, CSRP1, CXADR, CXCL12, CYP11A1, CYP19A1, CYP2S1, CYRIA, DAB2, DCAF12, DCPH1, DENR, DEPP1, DIAPH2, DLX3, DMKN, DNAJB9, DNMT3A, DNMT3B, DPPA2, DPPA3, DPPA4, DPPA5, EHD1, EIF2B2, EPAS1, EPB41L3, ERVV-1, ERVW-1, ESCO1, ESRRG, F2RL1, FADS3, FAM133A, FBRS, FDX1, FGF2, FGF4, FHDC1, FLVCR1, FNDC3A, FOSB, FRAT2, FSCN1, FURIN, FXR1, FYB1, GAB2, GADD45G, GAL, GALNT2, GATA2, GATA3, GCM1, GDF3, GJA1, GLUD1, GNG12, GOLGA7, GPM6B, GRAMD2B, GRHL1, GSE1, GSK3B, GSTO1, HELLS, HERPUD1, HMGB2, HMGB3, HMOX1, HOPX, HOXB2, HPCAL1, HSD17B1, HSD3B1, HSPB8, HTRA4, ID1, IDH1, IFITM3, IL32, ITM2B, ITM2C, JARID2, JPT1, KHDC1L, KHDC3L, KIF21A, KRT18, KRT23, KRT7, KRT8, L1TD1, LAPTM4B, LGALS16, LGALS3, LIN28A, LITAF, LYN, LYPD3, MAD2L2, MAN1A2, MAOA, MAP1B, MAP3K8, MBNL2, MBNL3, MCAM, MCFD2, MDK, MED10, MGAT1, MGAT4A, MKNK2, MLLT1, MMP2, MPP1, MRPL16, MRPL18, MRPS23, MRS2, MSH2, MSH6, MSX2, MT1E, MT1F, MT1G, MT1H, MT1X, MT2A, MUC15, MX1, MYBL2, NANOG, NCOA3, NDUFAB1, NECTIN3, NEFH, NES, NEURL1, NF2, NIBAN2, NLRP7, NODAL, NR2F6, NUCB2, NUDT15, OAT, OAZ2, ODC1, OTUB2, PABPC1, PAPOLA, PARP1, PDCL3, PDGFA, PDIA3, PDLIM1, PDLIM2, PDPN, PEG10, PGD, PGF, PHLDA1, PHLDA2, PHOSPHO1, PIM1, PIM2, PITX1, PKIB, PLIN2, PMAIP1, PODXL, POU5F1, PPFIBP1, PPP1CB, PPP1R3B, PRDX3, PRKCH, PRR13, PRR5, PRR9, PSIP1, PTN, PTPRE, PWWP2B, PXDC1, PYGB, QSOX1, RAB15, RAB31, RAB3B, RAI14, RASGRP2, RBMX, RBP1, RCN1, RDX, RELT, RESF1, REST, RHOBTB1, RNASET2, RNF125, RRM2, RYBP, S100A10, S100P, SCGB3A2, SDC1, SDF2L1, SELENOS, SEMA6A, SEPHS1, SERINC5, SERP1, SERPINH1, SH2D4A, SIN3B, SKA3, SLC13A4, SLC19A1, SLC40A1, SLC43A2, SLC49A4, SLC7A2, SLC7A3, SLC9A1, SLCO4A1, SMAD7, SMIM13, SNRPC, SOX2, SOX4, SP6, SPARC, SPCS3, SPP1, SPTBN1, SSB, ST3GAL1, STARD10, STK40, STMN1, STOM, SUCLA2, SUMO1, SUSD2, TBC1D23, TBX3, TCEA1, TEAD1, TEAD3, TENM3, TENT5A, TENT5B, TERF1, TET1, TET2, TFAP2A, TFAP2C, TGS1, TMEM160, TMSB4X, TNFRSF1B, TOP1, TOP2A, TREML2, TRIML2, TRPV2, TTC7B, TUBA1A, TUBB2A, TUBB2B, TXN, TYRO3, UACA, UBALD2, UBE2C, UBE2J1, UCHL1, UFC1, UGCG, UGP2, UPP1, USP28, USP44, UTF1, VASH2, VGLL1, VSIG10, VSIR, VSNL1, WARS1, XAGE2, ZFHX3, ZFP42, ZFP57, ZNF292, ZNF296, ZNF486, ZNF703, ZNF90, ZSCAN10

Column: mmc2.csv--PSC_d0_vs_Plac-TSC_779
Caption: of which 839 genes were upregulated in TSCs and 779 in PSCs (Figure 2B; **Data S1**)  Data S1. Differentially expressed genes between primary TSCs and primed hPSC-derived TSCs, related to Figures 2B and S3A
Genes (758): AARS1, AASS, ABCE1, ABI2, ABL1, ACLY, ACTG1, ACVR2B, ADAR, ADCY2, ADD2, ADD3, ADGRV1, ADH5, ADNP2, AEN, AGO1, AIF1L, AK4, AKIRIN1, AKR1A1, ALCAM, ALDH18A1, ALDH1B1, ALMS1, ALPL, AMD1, ANKRD10, ANOS1, ANP32A, ANP32E, AP1S2, AP2B1, APELA, APEX1, APOE, APP, AQR, ARHGAP35, ARL5B, ARMCX2, ARPP19, ASNS, ASPM, ATF7IP, ATP11C, ATP5F1B, ATP5MC2, AZIN1, BCLAF1, BEX3, BIRC5, BMPR1A, BPTF, BTF3, BUB1, BUB1B, BUB3, C1QBP, CACHD1, CAD, CAND1, CAPRIN1, CBX1, CBX2, CBX3, CBX5, CCDC88A, CCNA2, CCNB1, CCNB1IP1, CCND2, CCNG1, CCT2, CCT3, CCT4, CCT5, CCT6A, CCT7, CCT8, CD24, CDC20, CDCA7L, CDH2, CDH3, CDK1, CDK16, CEBPZ, CECR2, CELF1, CENPE, CENPF, CENPU, CENPV, CERK, CERS6, CFL1, CGNL1, CHAF1A, CHD4, CHD8, CHEK1, CHML, CKAP5, CLNS1A, CNBP, CNMD, CNN2, CNOT1, COL18A1, COX7C, COXFA4, CPSF2, CPSF3, CPSF6, CRIPTO, CRMP1, CSDE1, CSE1L, CSNK2A1, CSRP2, CTBP2, CTPS2, CTSC, CTSV, CXADR, DAPK1, DARS1, DAZAP1, DBN1, DCBLD2, DCLK1, DDX18, DDX21, DDX5, DDX6, DEK, DENND11, DEPDC1, DESI2, DHCR24, DHX15, DHX9, DIAPH2, DKC1, DLGAP5, DMKN, DNAJB6, DNMT3A, DNMT3B, DPPA4, DPYSL2, DPYSL3, DUSP6, ECPAS, ECT2, EDIL3, EEF1A1, EEF1B2, EHMT2, EIF2AK4, EIF3A, EIF3B, EIF3E, EIF4A2, EIF4B, EIF5A, ELP2, ENAH, EPB41, EPHA1, EPRS1, ERBB2, ERH, ESCO1, ETV1, EWSR1, FANCD2, FAT1, FAT3, FBL, FEM1B, FERMT2, FGF2, FGFR1, FKBP10, FKBP4, FLII, FLT1, FNBP1L, FOXN3, FRAS1, FSCN1, FUBP1, FXR1, FZD7, G2E3, G3BP1, G3BP2, GABRB3, GARS1, GART, GCN1, GCNT2, GDI2, GFPT2, GJA1, GJC1, GLG1, GLUL, GMPS, GNL2, GNL3, GPBP1L1, GPC4, GPM6B, GPR176, GRID2, GSTP1, GTF2I, GULP1, H1-2, H1-3, H1-4, H1-5, H2AC11, H2AC12, H2AC13, H2AC14, H2AC6, H2AC8, H2AZ1, H2BC10, H2BC11, H2BC12, H2BC13, H2BC14, H2BC17, H2BC18, H2BC21, H2BC4, H2BC5, H2BC6, H2BC7, H2BC8, H2BC9, H3-3B, H3C1, H3C10, H3C11, H3C12, H3C6, H3C7, H3C8, H4C13, H4C2, H4C3, H4C4, H4C5, H4C8, H4C9, HAUS6, HDAC2, HDGF, HDGFL3, HEATR1, HELLS, HEPH, HK1, HK2, HLA-A, HLTF, HMGA1, HMGA2, HMGB1, HMGB2, HMGB3, HMGN1, HMMR, HNRNPA0, HNRNPA1, HNRNPA2B1, HNRNPAB, HNRNPC, HNRNPDL, HNRNPF, HNRNPH1, HNRNPK, HNRNPL, HNRNPM, HNRNPU, HNRNPUL1, HSD17B4, HSP90AA1, HSP90AB1, HSPA4, HSPA8, HSPA9, HSPD1, HYCC1, IARS1, IDH1, IFITM1, IFITM2, IGF2BP1, IGF2BP3, IGFBP2, ILF2, ILF3, INPP5F, IPO5, IPO7, IQGAP2, ITGB5, ITM2C, IVNS1ABP, JADE1, JARID2, JMJD1C, KARS1, KAT7, KDM1A, KDM2B, KDM3B, KDM5B, KDM6A, KDR, KHDRBS1, KIF11, KIF1A, KIF20A, KIF20B, KIF23, KIF26A, KIF2C, KIF5C, KNOP1, KNTC1, KPNA2, KPNB1, L1TD1, LAPTM4B, LARGE1, LARP1, LARS1, LCK, LDHB, LIG3, LIN28A, LMNB1, LMNB2, LPCAT1, LRATD2, LRIG1, LRP6, LRP8, LRRN1, LSM14A, LSM4, LTA4H, LUC7L3, MAD2L1, MAD2L2, MAP1B, MAPK6, MARCKS, MARCKSL1, MARS1, MBTD1, MCM2, MCM3, MCM4, MCM5, MCM6, MCM7, MDN1, MED14, METAP2, MEX3C, MFGE8, MGST1, MIB1, MID1IP1, MIS18BP1, MLEC, MMP16, MORF4L1, MRPL42, MSH2, MSH6, MSN, MTF2, MTHFD1, MTHFD2, MTOR, MYBBP1A, MYEF2, MYH10, MYO10, N4BP2, N4BP3, NAA15, NAA50, NACA, NACC1, NAE1, NAP1L1, NAP1L3, NASP, NCAPD2, NCAPG2, NELL2, NES, NFE2L1, NIPSNAP1, NLGN4X, NLN, NME4, NOLC1, NONO, NOP56, NPM1, NPTX1, NR6A1, NREP, NSD1, NT5DC2, NUCKS1, NUCLEOLIN, NUDT21, NUFIP2, NUP107, NUP205, NUP54, NUP93, NUSAP1, OAZ2, OBSL1, OGA, OPA1, OSBPL8, P2RY1, PABPC1, PAFAH1B2, PAICS, PAK1, PARP1, PATJ, PAWR, PBX1, PCDH1, PCDH18, PCK2, PCNA, PDE5A, PDE7A, PDHB, PDPN, PDZD4, PELP1, PFAS, PFN1, PFN2, PGAM1, PGD, PGRMC1, PHB1, PHC1, PHF3, PHF6, PHGDH, PHIP, PIM2, PIMREG, PKN1, PKP4, PLCG1, PLEKHA5, PLP1, PLS3, PMAIP1, PNISR, PNN, PODXL, POLA1, POLR3G, POU5F1, PPAT, PPIA, PPIG, PPM1G, PPP1CC, PPP2R1A, PPP6R3, PRDX6, PREX2, PRKCI, PRKDC, PRMT1, PROM1, PRPF40A, PRPS1, PRRC2A, PSAT1, PSIP1, PSMD1, PTAR1, PTBP1, PTBP2, PTGES3, PTK7, PTMA, PTPN13, PTPN4, PTPRG, PTPRK, PTPRS, PTPRZ1, PTTG1, PXDN, QSER1, RAB17, RAB34, RAB3B, RABGAP1L, RAD21, RAN, RANBP1, RANBP2, RB1CC1, RBBP4, RBM12, RBM25, RBMX, RBPJ, RCC2, RESF1, RFC1, RFWD3, RIF1, RMND5A, RO60, ROBO1, ROR1, RPL12, RPL18A, RPL21, RPL22, RPL23, RPL23A, RPL24, RPL3, RPL35, RPL35A, RPL37A, RPL38, RPL4, RPL41, RPL5, RPL6, RPL7, RPLP1, RPRD1A, RPS20, RPS25, RPS27, RPS3A, RPS7, RPS9, RRAS2, RRP1B, RSL24D1, RTRAF, SACS, SAE1, SALL2, SALL4, SCG3, SCRN1, SDC2, SEPHS1, SEPTIN2, SERBP1, SERINC5, SERPINH1, SESN3, SET, SF3A3, SF3B1, SF3B3, SFPQ, SFRP1, SFRP2, SHMT2, SHROOM3, SINHCAF, SKIL, SLC16A1, SLC1A5, SLC25A3, SLC29A1, SLC38A2, SLC39A10, SLC39A14, SLC44A1, SLC4A7, SLC6A6, SLC7A3, SLTM, SMAD4, SMARCA4, SMARCA5, SMARCC1, SMARCD1, SMC3, SMC4, SMC6, SNN, SNRPA, SNRPD1, SNRPF, SNRPN, SORL1, SOX11, SOX2, SOX4, SPAG5, SPARC, SPATS2L, SPRY4, SRP9, SRSF1, SRSF10, SRSF2, SRSF3, SRSF7, SSB, SSRP1, ST6GAL1, STAG2, STARD7, STC1, STK26, STMN1, STRAP, STRBP, SUMO1, SUMO2, SUPT16H, SYNCRIP, TAOK1, TARS1, TBC1D16, TBL1XR1, TCEA1, TCERG1, TCF3, TCF4, TCOF1, TEAD2, TENT5B, TERF1, TGIF1, THRAP3, THY1, TIA1, TIMELESS, TMEM132B, TMEM167A, TMEM47, TMEM64, TMPO, TMSB4X, TNPO3, TNRC6A, TOMM20, TOP2A, TOP2B, TP53, TPI1, TPM3, TPX2, TRA2B, TRDN, TRIM24, TRIM28, TRIM37, TRIM71, TSN, TTF2, TTK, TUBA1A, TUBA1B, TUBB, TXLNG, U2SURP, UBA1, UBA2, UBE2C, UBE2D3, UBE2S, UBR5, UCHL1, UGP2, UNC5D, UNG, USO1, USP11, USP22, USP28, USP44, USP7, USP9X, UST, UTP20, UTRN, VASH2, VCAN, VCL, VIM, VMA21, VRTN, WDFY1, WDHD1, WNK3, WWC2, XPO1, XPOT, XRCC5, XRCC6, XRN2, YARS1, YBX1, YWHAE, YWHAG, YWHAQ, ZBTB44, ZC3H7B, ZFAND5, ZFP42, ZFR, ZIC3, ZMYM2, ZNF121, ZNF146, ZNF207, ZNF24, ZNF281, ZNF462, ZNF483, ZNF532, ZNF638, ZNF644, ZNF649, ZNF678, ZNF770, ZNF850, ZSCAN10
